Paper: PMC10230624
Gene lists read by software from the paper's tables and supplementary files (Rummagene). Names were converted to human gene symbols, whatever the organism studied; row order is not kept.

Column: main.pdf-3-Haplotype
Genes (9): C6, C5, SUPT20H, C2, C9, C3, C4A, C12orf57, C7

Column: main.nxml--Haplotype
Caption: 3692 bp. Fourteen haplotypes were identified from these samples based on 12 polymorphism sites (**Table 3**)  Variable nucleotide sites in 14 haplotypes of S. acutumC1C2C3C4C5C6C7C8C9C10C11C12C13C14
Genes (8): C12orf57, C4A, C9, C5, SUPT20H, C7, C6, C3
